Source: Rummagene, which extracts columns of genes from supplementary tables. Genes are given as human symbols even where the study used another organism, and not in the table's order.

Genes (6): ADGRG6, ALG8, AMPD2, CTNNB1, MAGI3, MED17
Column: nihms-940738.nxml--Patient_Phenotypes
Caption: that extended beyond those previously reported in association with variation at the identified locus (**Table 1**)  Phenotypic features explained by multiple molecular diagnoses involving 26 known disease genes or loci and 2 candidate disease genes in 13 families. Phenotypes that are italicized indicate expanded phenotypes described in association with a particular molecular diagnosis: bold/red font indicates a phenotype due to a second molecular diagnosis; underscored/blue font indicates a phenotype due to a third molecular diagnosis. * De novo **Phenotype attributed to more than one molecular diagnosis. ***Severe phenotype proposed to result from burden due to combination of second and third molecular diagnoses. CC, corpus callosum; DD/ID, developmental delay/intellectual disability; PE, phenotypic expansionDD/ID, autistic features, agenesis of CC, subependymal heterotopia, hypoplastic vermis, dilated 3rd and 4th ventricles, hydrocephalus, delayed bone age, joint laxityAMPD2GPR126TUBA1A*ALG8MED17Frontotemporal dementiaMAGI3ID**, microcephaly, seizures*, cerebral palsy**CTNNB1ID, hypoplasia of CC, atrophy of bilateral cerebellum, hypoplastic vermis, seizures

Paper: PMC6450542
